Gene lists read by software from the paper's tables and supplementary files (Rummagene). Names were converted to human gene symbols, whatever the organism studied; row order is not kept.

Genes (22): ACIN1, CBX7, CRADD, FBXO21, IL1R1, KIF20B, MORF4L2, NR4A2, NVL, OAF, POLM, PPP4R2, SLC38A12, STAT3, TACC1, TARBP2, TCTN1, TLE2, TMEM161A, TMPPE, TRAPPC2L, TROAP
Column: 12935_2024_3348_MOESM1_ESM.docx-3-GENE

Genes (22): APC, COMMD10, CYTIP, DYRK1B, FBXW2, G3BP1, JOSD2, KRTCAP3, LRFN4, MGME1, MID1, NCOA4, NFATC1, NSUN4, OVOL1, SOCS2, SPHK2, SUPT4H1, TGIF1, TMEM18, TMEM9, TTLL4
Column: 12935_2024_3348_MOESM1_ESM.docx-3-GENE_1

Genes (22): ATP6V0E1, DAGLB, FCER1G, FKBP14, GZMB, HELLS, HIRA, LTO1, MAN2B2, MAP4K1, MED23, NAA30, NBEAL2, NFATC3, RABEP2, RASGRP1, SEC31A, STAG1, TBC1D22A, VIRMA, ZNF567, ZSWIM7
Column: 12935_2024_3348_MOESM1_ESM.docx-3-GENE_2

Genes (20): AZGP1, BMAL2, CRIP1, CYREN, FADS3, FHL2, GOLGA6L4, ITGB7, MIB2, MIGA2, PABIR3, POLD4, RANBP3, RFX5, RND1, STRADA, TSC2, TSR1, USP5, WDR20
Column: 12935_2024_3348_MOESM1_ESM.docx-3-GENE_3

Genes (21): ABCB5, ADAMTSL1, C18orf21, HOOK2, IDS, NFIB, NUDT22, POLE2, PPHLN1, PRKCB, RAD51B, RELT, RMP64, SLC22A23, SLC9B2, TSLIG1, TTC39C, UQCC6, ZDHHC24, ZFYVE28, ZNF286A
Column: 12935_2024_3348_MOESM1_ESM.docx-3-GENE_4

Genes (22): AMT, ANK3, BRWD1, CS, FAM3A, FYN, HERC3, KCND3, MECP2, MTHFSD, PABPC1L, PFDN5, POSTN, PRKRA, PTGER2, RAB6A, RNFT2, RPS6KL1, STRN, YY1AP1, ZC3H11A, ZNF148
Column: 12935_2024_3348_MOESM1_ESM.docx-3-GENE_5

Paper: PMC11088037
